Paper: PMC5517040 (part 1 of 40)
Gene lists read by software from the paper's tables and supplementary files (Rummagene). Names were converted to human gene symbols, whatever the organism studied; row order is not kept.

Column: pcbi.1005633.s009.xlsx-Table_S7-Table_S7_the_genes_of_sDNB_repeated_emergence_in_at_least_50_samples_for_THCA
Caption: 41 (50%) sDNBs and were considered to be related to cancer metastasis in THCA (**S7 Table**)  The genes of sDNB repeated emergence in at least 50% samples for THCA.(XLSX)  Click here for additional data file
Genes (50): NECTIN4, GJB3, RXRG, DCSTAMP, LIPH, PLCD3, GOLT1A, HCN4, PROS1, TMPRSS4, SPTBN2, CLDN10, GALE, SEZ6L2, SYTL5, GRM4, CITED1, KLK10, NGEF, SLC34A2, GRHL3, TMEM92, KRT15, LRP4, OR4D10, PLEKHN1, DPP4, SYT12, KLK7, LAD1, LAMB3, B3GNT3, FN1, DMBX1, TMPRSS6, KCNQ3, ZCCHC12, TENM1, FAM178B, EPHA10, IGSF1, SERPINA1, KLHDC8A, GABRB2, TMT1B, CSF2, REN, STRA6, GABRA6, AHNAK2

Column: pcbi.1005633.s008.xlsx-Table_S6-Table_S6_the_genes_of_sDNB_repeated_emergence_in_at_least_50_samples_for_STAD
Caption: the sDNBs and were considered to be related to the cancer metastasis of STAD (**S6 Table**)  The genes of sDNB repeated emergence in at least 50% samples for STAD.(XLSX)  Click here for additional data file
Genes (15): COL1A1, CST4, FGF19, INHBA, IBSP, PRAME, ESM1, CTHRC1, CILP2, CST1, COL11A1, MMP11, HOXC10, COL10A1, WNT2

Column: pcbi.1005633.s005.xlsx-Table_S3-Table_S3_the_overlapped_genes_among_sDNB
Caption: Table. There were 25 overlapped genes among all nine sDNBs in the symptomatic samples (**S3 Table**)  The overlapped genes among sDNB.(XLSX)  Click here for additional data file
Genes (25): IFIT3, TNFSF10, RIGI, AP1S2, HERC5, CHMP5, CLIC1, MX2, BST2, STAT1, IFIT2, TRIM22, LAP3, SCARB2, MX1, STAG2, CAPZA2, IFIT1, IFI16, ATF3, IFI35, CCL2, CXCL10, IFIT5, TIMM10

Column: pcbi.1005633.s004.xlsx-Table_S2-Unnamed_3
Caption: different, e.g., there were 1553 sDNB genes for adult s7, 696 for adult s5 (**S2 Table**)  sDNB and early-warning signals based on single sample.(XLSX)  Click here for additional data file
Genes (6): RNF13, MZT2B, RNF11, DISC1, UCHL5, RNF14

Column: pcbi.1005633.s004.xlsx-Table_S2-Unnamed_4
Caption: different, e.g., there were 1553 sDNB genes for adult s7, 696 for adult s5 (**S2 Table**)  sDNB and early-warning signals based on single sample.(XLSX)  Click here for additional data file
Genes (9): SNX19, AKR1C3, MZT2B, POLR2K, CEBPD, SLC52A1, NFE2L1, SAT1, CHIC2

Column: pcbi.1005633.s004.xlsx-Table_S2-Unnamed_5
Caption: different, e.g., there were 1553 sDNB genes for adult s7, 696 for adult s5 (**S2 Table**)  sDNB and early-warning signals based on single sample.(XLSX)  Click here for additional data file
Genes (9): HLX, COL4A1, ARPC1A, RNF11, RNF13, MR1, DISC1, PSMC3IP, MZT2B

Column: pcbi.1005633.s004.xlsx-Table_S2-Unnamed_6
Caption: different, e.g., there were 1553 sDNB genes for adult s7, 696 for adult s5 (**S2 Table**)  sDNB and early-warning signals based on single sample.(XLSX)  Click here for additional data file
Genes (9): BCL2A1, ASS1, MRPS18A, FN1, CREM, RAB29, IFITM1, MAGT1, ADA2

Column: pcbi.1005633.s004.xlsx-Table_S2-Unnamed_7
Caption: different, e.g., there were 1553 sDNB genes for adult s7, 696 for adult s5 (**S2 Table**)  sDNB and early-warning signals based on single sample.(XLSX)  Click here for additional data file
Genes (8): CAMK1, ZNF117, COX7C, SP1, APOB, KYNU, CPEB3, TNFSF10

Column: pcbi.1005633.s004.xlsx-Table_S2-Unnamed_8
Caption: different, e.g., there were 1553 sDNB genes for adult s7, 696 for adult s5 (**S2 Table**)  sDNB and early-warning signals based on single sample.(XLSX)  Click here for additional data file
Genes (8): B2M, CEP55, EIF2AK2, CD38, IFI16, NDUFB2, TREX1, DHX58

Column: pcbi.1005633.s004.xlsx-Table_S2-Unnamed_9
Caption: different, e.g., there were 1553 sDNB genes for adult s7, 696 for adult s5 (**S2 Table**)  sDNB and early-warning signals based on single sample.(XLSX)  Click here for additional data file
Genes (9): MAGT1, ITGA4, RGL1, TIPRL, MR1, COL5A1, IFI16, ELP5, CXCL10

Column: pcbi.1005633.s004.xlsx-Table_S2-Unnamed_10
Caption: different, e.g., there were 1553 sDNB genes for adult s7, 696 for adult s5 (**S2 Table**)  sDNB and early-warning signals based on single sample.(XLSX)  Click here for additional data file
Genes (9): SAP30, FBXW2, RPL23, NRN1, PIR, HESX1, GNS, TNFAIP3, STIMATE

Column: pcbi.1005633.s004.xlsx-Table_S2-Unnamed_11
Caption: different, e.g., there were 1553 sDNB genes for adult s7, 696 for adult s5 (**S2 Table**)  sDNB and early-warning signals based on single sample.(XLSX)  Click here for additional data file
Genes (9): LHFPL2, EREG, TIPRL, PLSCR4, CCL2, CCL8, DLK1, NRN1, KYNU

Column: pcbi.1005633.s004.xlsx-Table_S2-Unnamed_12
Caption: different, e.g., there were 1553 sDNB genes for adult s7, 696 for adult s5 (**S2 Table**)  sDNB and early-warning signals based on single sample.(XLSX)  Click here for additional data file
Genes (9): ACP2, LHFPL2, CTSL, BRCA2, TOMM7, APOA1, SCARB2, C6orf62, STOML1

Column: pcbi.1005633.s004.xlsx-Table_S2-Unnamed_13
Caption: different, e.g., there were 1553 sDNB genes for adult s7, 696 for adult s5 (**S2 Table**)  sDNB and early-warning signals based on single sample.(XLSX)  Click here for additional data file
Genes (9): ATOX1, NDUFAF7, CHCHD2, CCNA1, SCO2, SP140, PLS3, CFB, PRKAG2

Column: pcbi.1005633.s004.xlsx-Table_S2-Unnamed_14
Caption: different, e.g., there were 1553 sDNB genes for adult s7, 696 for adult s5 (**S2 Table**)  sDNB and early-warning signals based on single sample.(XLSX)  Click here for additional data file
Genes (9): DLGAP5, LHFPL2, CXCL10, CCL8, MAGT1, GASK1B, SCO2, BRCA2, LGALS8

Column: pcbi.1005633.s004.xlsx-Table_S2-Unnamed_15
Caption: different, e.g., there were 1553 sDNB genes for adult s7, 696 for adult s5 (**S2 Table**)  sDNB and early-warning signals based on single sample.(XLSX)  Click here for additional data file
Genes (8): IRF7, TREX1, KCTD14, UQCRQ, HESX1, NRN1, CCL2, WNT5A

Column: pcbi.1005633.s004.xlsx-Table_S2-Unnamed_16
Caption: different, e.g., there were 1553 sDNB genes for adult s7, 696 for adult s5 (**S2 Table**)  sDNB and early-warning signals based on single sample.(XLSX)  Click here for additional data file
Genes (9): CCL2, SMCO4, SP140, TMSB15A, KLF5, RDX, DNAJA2, RTCB, CXCL10

Column: pcbi.1005633.s004.xlsx-Table_S2-Unnamed_17
Caption: different, e.g., there were 1553 sDNB genes for adult s7, 696 for adult s5 (**S2 Table**)  sDNB and early-warning signals based on single sample.(XLSX)  Click here for additional data file
Genes (8): PARP11, CCNJ, SCO2, TOR1AIP1, PFDN5, ADAP2, LAMP3, P4HA2

Column: pcbi.1005633.s004.xlsx-Table_S2-Unnamed_18
Caption: different, e.g., there were 1553 sDNB genes for adult s7, 696 for adult s5 (**S2 Table**)  sDNB and early-warning signals based on single sample.(XLSX)  Click here for additional data file
Genes (8): TIMM10, ATF3, MGP, GASK1B, CCL8, CEACAM1, SERPINB1, BRCA2

Column: pcbi.1005633.s004.xlsx-Table_S2-Unnamed_19
Caption: different, e.g., there were 1553 sDNB genes for adult s7, 696 for adult s5 (**S2 Table**)  sDNB and early-warning signals based on single sample.(XLSX)  Click here for additional data file
Genes (9): STIMATE, IDO1, STN1, LAMP3, SOCS1, CCL2, ATF3, KIF14, ATP5MF

Column: pcbi.1005633.s004.xlsx-Table_S2-Unnamed_20
Caption: different, e.g., there were 1553 sDNB genes for adult s7, 696 for adult s5 (**S2 Table**)  sDNB and early-warning signals based on single sample.(XLSX)  Click here for additional data file
Genes (9): SAP30, NRN1, CCL2, STIMATE, CNDP2, STOML1, TRIM27, POLR2K, GULP1

Column: pcbi.1005633.s004.xlsx-Table_S2-Unnamed_21
Caption: different, e.g., there were 1553 sDNB genes for adult s7, 696 for adult s5 (**S2 Table**)  sDNB and early-warning signals based on single sample.(XLSX)  Click here for additional data file
Genes (7): COX7B, MCM2, ADAP2, HESX1, CXCL11, ATF3, TOR1AIP1

Column: pcbi.1005633.s004.xlsx-Table_S2-Unnamed_22
Caption: different, e.g., there were 1553 sDNB genes for adult s7, 696 for adult s5 (**S2 Table**)  sDNB and early-warning signals based on single sample.(XLSX)  Click here for additional data file
Genes (9): SAMD4A, SSNA1, STIMATE, TMPRSS3, STAG2, TNC, ATXN7, POLR2K, CXCL10

Column: pcbi.1005633.s004.xlsx-Table_S2-Unnamed_23
Caption: different, e.g., there were 1553 sDNB genes for adult s7, 696 for adult s5 (**S2 Table**)  sDNB and early-warning signals based on single sample.(XLSX)  Click here for additional data file
Genes (9): MRPL44, PDCD1LG2, STX11, ADAP2, RPS24, CXCL10, SCARB2, BRCA2, CCND1

Column: pcbi.1005633.s004.xlsx-Table_S2-Unnamed_24
Caption: different, e.g., there were 1553 sDNB genes for adult s7, 696 for adult s5 (**S2 Table**)  sDNB and early-warning signals based on single sample.(XLSX)  Click here for additional data file
Genes (9): SOCS1, SOX9, BCL2L14, TNFSF10, AP1S2, FANCA, SIK1, TIMM10, CD52

Column: pcbi.1005633.s004.xlsx-Table_S2-Unnamed_25
Caption: different, e.g., there were 1553 sDNB genes for adult s7, 696 for adult s5 (**S2 Table**)  sDNB and early-warning signals based on single sample.(XLSX)  Click here for additional data file
Genes (9): AGR2, EXO5, LYRM2, SOCS1, SAMD4A, TIMM10, PARP11, CXCL10, VAMP5

Column: pcbi.1005633.s004.xlsx-Table_S2-Unnamed_26
Caption: different, e.g., there were 1553 sDNB genes for adult s7, 696 for adult s5 (**S2 Table**)  sDNB and early-warning signals based on single sample.(XLSX)  Click here for additional data file
Genes (9): OTOF, SGK3, CEACAM1, DEGS1, RUBCN, SLC2A10, ERLIN1, IDO1, ALB

Column: pcbi.1005633.s004.xlsx-Table_S2-Unnamed_27
Caption: different, e.g., there were 1553 sDNB genes for adult s7, 696 for adult s5 (**S2 Table**)  sDNB and early-warning signals based on single sample.(XLSX)  Click here for additional data file
Genes (9): HESX1, TRAFD1, NRIP1, STOML1, PPP1R3C, IDO1, ETV7, CLEC2B, PDK1

Column: pcbi.1005633.s004.xlsx-Table_S2-Unnamed_28
Caption: different, e.g., there were 1553 sDNB genes for adult s7, 696 for adult s5 (**S2 Table**)  sDNB and early-warning signals based on single sample.(XLSX)  Click here for additional data file
Genes (9): TMPRSS3, ETV7, TNFSF10, ERLIN1, RSL24D1, GBP1, COX7B, HESX1, SLAMF8

Column: pcbi.1005633.s004.xlsx-Table_S2-Unnamed_29
Caption: different, e.g., there were 1553 sDNB genes for adult s7, 696 for adult s5 (**S2 Table**)  sDNB and early-warning signals based on single sample.(XLSX)  Click here for additional data file
Genes (9): SSR2, IFT56, TRIM5, STOML1, NRIP1, FGD6, ETV7, ID1, C3AR1

Column: pcbi.1005633.s004.xlsx-Table_S2-Unnamed_30
Caption: different, e.g., there were 1553 sDNB genes for adult s7, 696 for adult s5 (**S2 Table**)  sDNB and early-warning signals based on single sample.(XLSX)  Click here for additional data file
Genes (9): P2RX7, BATF3, PARP11, TNFSF10, ATP5ME, LMNB1, FZD7, HNRNPC, BLVRA

Column: pcbi.1005633.s004.xlsx-Table_S2-Unnamed_31
Caption: different, e.g., there were 1553 sDNB genes for adult s7, 696 for adult s5 (**S2 Table**)  sDNB and early-warning signals based on single sample.(XLSX)  Click here for additional data file
Genes (9): PLAT, LHFPL2, LILRB4, SOCS1, H4C8, CEACAM1, WARS1, SGK3, SH2D1A

Column: pcbi.1005633.s004.xlsx-Table_S2-Unnamed_32
Caption: different, e.g., there were 1553 sDNB genes for adult s7, 696 for adult s5 (**S2 Table**)  sDNB and early-warning signals based on single sample.(XLSX)  Click here for additional data file
Genes (9): CXCL10, TRIM5, LAMB1, TNFSF10, PSMA6, PARP11, SNRPD2, TCN2, STX17

Column: pcbi.1005633.s004.xlsx-Table_S2-Unnamed_33
Caption: different, e.g., there were 1553 sDNB genes for adult s7, 696 for adult s5 (**S2 Table**)  sDNB and early-warning signals based on single sample.(XLSX)  Click here for additional data file
Genes (9): C6orf62, KPTN, KLF5, CLGN, CRIPT, SOCS1, CD40, SAMD4A, SMCO4

Column: pcbi.1005633.s004.xlsx-Table_S2-Unnamed_34
Caption: different, e.g., there were 1553 sDNB genes for adult s7, 696 for adult s5 (**S2 Table**)  sDNB and early-warning signals based on single sample.(XLSX)  Click here for additional data file
Genes (9): CD46, CHD1, RGL1, ATF3, PSTPIP2, VAMP5, TPD52L1, MRPL44, STAG2

Column: pcbi.1005633.s004.xlsx-Table_S2-Unnamed_35
Caption: different, e.g., there were 1553 sDNB genes for adult s7, 696 for adult s5 (**S2 Table**)  sDNB and early-warning signals based on single sample.(XLSX)  Click here for additional data file
Genes (9): TREX1, TNFSF10, PLOD2, BMPR2, LHFPL2, SAMD4A, C2, STAG2, RGS1

Column: pcbi.1005633.s004.xlsx-Table_S2-Unnamed_36
Caption: different, e.g., there were 1553 sDNB genes for adult s7, 696 for adult s5 (**S2 Table**)  sDNB and early-warning signals based on single sample.(XLSX)  Click here for additional data file
Genes (9): DHRS12, SLC2A6, RPL3, TASL, TMED2, PRAME, MRPL44, ADAP2, ATF3

Column: pcbi.1005633.s004.xlsx-Table_S2-Unnamed_37
Caption: different, e.g., there were 1553 sDNB genes for adult s7, 696 for adult s5 (**S2 Table**)  sDNB and early-warning signals based on single sample.(XLSX)  Click here for additional data file
Genes (9): IDO1, SLAMF8, MRPL44, TPMT, TMCO1, STEAP1, EGR3, ETV7, LILRB1

Column: pcbi.1005633.s004.xlsx-Table_S2-Unnamed_38
Caption: different, e.g., there were 1553 sDNB genes for adult s7, 696 for adult s5 (**S2 Table**)  sDNB and early-warning signals based on single sample.(XLSX)  Click here for additional data file
Genes (9): PIK3CG, SIGLEC1, HNRNPC, STOML1, TF, BMPR2, FGD6, MMP1, SOCS1

Column: pcbi.1005633.s004.xlsx-Table_S2-Unnamed_39
Caption: different, e.g., there were 1553 sDNB genes for adult s7, 696 for adult s5 (**S2 Table**)  sDNB and early-warning signals based on single sample.(XLSX)  Click here for additional data file
Genes (9): SDC4, TRIM5, APOL6, VAMP5, TRAFD1, TNFSF10, COX7B, ATP5MJ, JRKL

Column: pcbi.1005633.s004.xlsx-Table_S2-Unnamed_40
Caption: different, e.g., there were 1553 sDNB genes for adult s7, 696 for adult s5 (**S2 Table**)  sDNB and early-warning signals based on single sample.(XLSX)  Click here for additional data file
Genes (9): EIF2AK2, LMNB1, SAMD4A, CASP5, SCRN3, C2, PTPRZ1, CCL8, AHSG

Column: pcbi.1005633.s004.xlsx-Table_S2-Unnamed_41
Caption: different, e.g., there were 1553 sDNB genes for adult s7, 696 for adult s5 (**S2 Table**)  sDNB and early-warning signals based on single sample.(XLSX)  Click here for additional data file
Genes (9): BRCA2, LILRB4, VEGFC, RPL39L, STX16, PEA15, NDUFV2, PLAGL1, MRPL44

Column: pcbi.1005633.s004.xlsx-Table_S2-Unnamed_42
Caption: different, e.g., there were 1553 sDNB genes for adult s7, 696 for adult s5 (**S2 Table**)  sDNB and early-warning signals based on single sample.(XLSX)  Click here for additional data file
Genes (8): ATF3, PCK1, C1QB, ETV7, NUDT3, GATA4, SLAMF8, CIAO2B

Column: pcbi.1005633.s004.xlsx-Table_S2-Unnamed_43
Caption: different, e.g., there were 1553 sDNB genes for adult s7, 696 for adult s5 (**S2 Table**)  sDNB and early-warning signals based on single sample.(XLSX)  Click here for additional data file
Genes (9): CDK5, MICB, ARK2N, GMFG, ATOX1, ITIH2, CHCHD2, TSPAN2, MSR1

Column: pcbi.1005633.s004.xlsx-Table_S2-Unnamed_44
Caption: different, e.g., there were 1553 sDNB genes for adult s7, 696 for adult s5 (**S2 Table**)  sDNB and early-warning signals based on single sample.(XLSX)  Click here for additional data file
Genes (8): HP, DUSP5, CCL8, FZD1, WSB1, L1TD1, AP1S2, DRAP1

Column: pcbi.1005633.s004.xlsx-Table_S2-Unnamed_45
Caption: different, e.g., there were 1553 sDNB genes for adult s7, 696 for adult s5 (**S2 Table**)  sDNB and early-warning signals based on single sample.(XLSX)  Click here for additional data file
Genes (8): CEACAM1, TSPAN2, TPMT, DENND1A, GPNMB, RPL35A, SAMD4A, GTPBP2

Column: pcbi.1005633.s004.xlsx-Table_S2-Unnamed_46
Caption: different, e.g., there were 1553 sDNB genes for adult s7, 696 for adult s5 (**S2 Table**)  sDNB and early-warning signals based on single sample.(XLSX)  Click here for additional data file
Genes (8): LILRB1, VAMP3, PRKAG2, MSR1, SAT1, HMGA2, APOL6, LAMTOR2

Column: pcbi.1005633.s004.xlsx-Table_S2-Unnamed_47
Caption: different, e.g., there were 1553 sDNB genes for adult s7, 696 for adult s5 (**S2 Table**)  sDNB and early-warning signals based on single sample.(XLSX)  Click here for additional data file
Genes (9): SSPN, CXCL10, NDUFB2, MS4A4A, CCL2, STAT2, DESI2, TREX1, TRIM5

Column: pcbi.1005633.s004.xlsx-Table_S2-Unnamed_48
Caption: different, e.g., there were 1553 sDNB genes for adult s7, 696 for adult s5 (**S2 Table**)  sDNB and early-warning signals based on single sample.(XLSX)  Click here for additional data file
Genes (9): NOD1, ISG20, CDC27, CFB, BATF3, TMEM50B, BLVRA, AFF1, LYRM2

Column: pcbi.1005633.s004.xlsx-Table_S2-Unnamed_49
Caption: different, e.g., there were 1553 sDNB genes for adult s7, 696 for adult s5 (**S2 Table**)  sDNB and early-warning signals based on single sample.(XLSX)  Click here for additional data file
Genes (9): CCL20, BATF3, PML, PARP11, S100P, SAT1, SP100, VAMP5, LMNB1

Column: pcbi.1005633.s004.xlsx-Table_S2-Unnamed_50
Caption: different, e.g., there were 1553 sDNB genes for adult s7, 696 for adult s5 (**S2 Table**)  sDNB and early-warning signals based on single sample.(XLSX)  Click here for additional data file
Genes (9): COX6C, TEP1, TRIM5, MARCO, SGCE, IFT56, TOR1A, LILRB4, KPTN

Column: pcbi.1005633.s004.xlsx-Table_S2-Unnamed_51
Caption: different, e.g., there were 1553 sDNB genes for adult s7, 696 for adult s5 (**S2 Table**)  sDNB and early-warning signals based on single sample.(XLSX)  Click here for additional data file
Genes (9): BATF3, LHFPL2, RPL23, STAT1, TNFRSF11B, C6orf62, B2M, ISG20, PSTPIP2

Column: pcbi.1005633.s004.xlsx-Table_S2-Unnamed_52
Caption: different, e.g., there were 1553 sDNB genes for adult s7, 696 for adult s5 (**S2 Table**)  sDNB and early-warning signals based on single sample.(XLSX)  Click here for additional data file
Genes (9): WARS1, STX11, HBE1, ENSA, IRF1, PDCD1LG2, MARCO, AFF1, BATF3

Column: pcbi.1005633.s004.xlsx-Table_S2-Unnamed_53
Caption: different, e.g., there were 1553 sDNB genes for adult s7, 696 for adult s5 (**S2 Table**)  sDNB and early-warning signals based on single sample.(XLSX)  Click here for additional data file
Genes (9): VAMP5, EVI2A, APOL6, STAT1, NRIP1, TIMM10, IFT56, RIF1, RNF128

Column: pcbi.1005633.s004.xlsx-Table_S2-Unnamed_54
Caption: different, e.g., there were 1553 sDNB genes for adult s7, 696 for adult s5 (**S2 Table**)  sDNB and early-warning signals based on single sample.(XLSX)  Click here for additional data file
Genes (8): SLC25A28, VAMP3, C6orf62, STX11, ETV7, SNX7, RPS14, MRPL44

Column: pcbi.1005633.s004.xlsx-Table_S2-Unnamed_55
Caption: different, e.g., there were 1553 sDNB genes for adult s7, 696 for adult s5 (**S2 Table**)  sDNB and early-warning signals based on single sample.(XLSX)  Click here for additional data file
Genes (8): RTP4, TTK, MAP2K6, GBP1, AP1S2, ANXA5, TIMM10, SUB1

Column: pcbi.1005633.s004.xlsx-Table_S2-Unnamed_56
Caption: different, e.g., there were 1553 sDNB genes for adult s7, 696 for adult s5 (**S2 Table**)  sDNB and early-warning signals based on single sample.(XLSX)  Click here for additional data file
Genes (9): GRK3, ARL6IP4, SERPINE2, SAT1, TOR1A, ABTB2, LMNB1, TFEC, TRIM27

Column: pcbi.1005633.s004.xlsx-Table_S2-Unnamed_57
Caption: different, e.g., there were 1553 sDNB genes for adult s7, 696 for adult s5 (**S2 Table**)  sDNB and early-warning signals based on single sample.(XLSX)  Click here for additional data file
Genes (8): TASL, MICB, SPATS2L, DZIP1, PSTPIP2, COX7A2, CCR2, STAG2

Column: pcbi.1005633.s004.xlsx-Table_S2-Unnamed_58
Caption: different, e.g., there were 1553 sDNB genes for adult s7, 696 for adult s5 (**S2 Table**)  sDNB and early-warning signals based on single sample.(XLSX)  Click here for additional data file
Genes (8): TOR1A, EREG, STIMATE, PLA2R1, KPTN, LAP3, UBE2C, SEC22B

Column: pcbi.1005633.s004.xlsx-Table_S2-Unnamed_59
Caption: different, e.g., there were 1553 sDNB genes for adult s7, 696 for adult s5 (**S2 Table**)  sDNB and early-warning signals based on single sample.(XLSX)  Click here for additional data file
Genes (9): ERH, STX17, STAT2, PSTPIP2, AMOTL2, IFT56, GBP1, C6orf62, RCAN1

Column: pcbi.1005633.s004.xlsx-Table_S2-Unnamed_60
Caption: different, e.g., there were 1553 sDNB genes for adult s7, 696 for adult s5 (**S2 Table**)  sDNB and early-warning signals based on single sample.(XLSX)  Click here for additional data file
Genes (9): IDO1, APOL6, NUP214, SLC31A1, TRAFD1, UQCRQ, MT2A, IFIT2, EIF2AK2

Column: pcbi.1005633.s004.xlsx-Table_S2-Unnamed_61
Caption: different, e.g., there were 1553 sDNB genes for adult s7, 696 for adult s5 (**S2 Table**)  sDNB and early-warning signals based on single sample.(XLSX)  Click here for additional data file
Genes (8): STK3, SPTLC2, MRPS18C, TFF1, SCARF1, SNRPF, ARK2N, TSPAN2

Column: pcbi.1005633.s004.xlsx-Table_S2-Unnamed_62
Caption: different, e.g., there were 1553 sDNB genes for adult s7, 696 for adult s5 (**S2 Table**)  sDNB and early-warning signals based on single sample.(XLSX)  Click here for additional data file
Genes (9): SIGLEC1, SCARB2, TRIM5, SLAMF8, LAMP3, BLOC1S1, TOP1, GTPBP2, CDC6

Column: pcbi.1005633.s004.xlsx-Table_S2-Unnamed_63
Caption: different, e.g., there were 1553 sDNB genes for adult s7, 696 for adult s5 (**S2 Table**)  sDNB and early-warning signals based on single sample.(XLSX)  Click here for additional data file
Genes (9): CTSL, KPTN, DENND1A, SERPINB2, GIPC2, PARVA, STAT1, HP, CD46

Column: pcbi.1005633.s004.xlsx-Table_S2-Unnamed_64
Caption: different, e.g., there were 1553 sDNB genes for adult s7, 696 for adult s5 (**S2 Table**)  sDNB and early-warning signals based on single sample.(XLSX)  Click here for additional data file
Genes (9): TRIM14, FANCA, STAG2, NPC2, TFPI2, BRCA2, SCARB2, STX17, KCNMB1

Column: pcbi.1005633.s004.xlsx-Table_S2-Unnamed_65
Caption: different, e.g., there were 1553 sDNB genes for adult s7, 696 for adult s5 (**S2 Table**)  sDNB and early-warning signals based on single sample.(XLSX)  Click here for additional data file
Genes (9): TAP2, DEGS1, WASHC4, IGF2BP3, MYL6, SNAI2, LMNB1, MYOF, TENT5A

Column: pcbi.1005633.s004.xlsx-Table_S2-Unnamed_66
Caption: different, e.g., there were 1553 sDNB genes for adult s7, 696 for adult s5 (**S2 Table**)  sDNB and early-warning signals based on single sample.(XLSX)  Click here for additional data file
Genes (9): NPC2, SLC25A28, DNAJA1, RAB27A, EAF2, C4BPA, TRAFD1, STIL, SLAMF7

Column: pcbi.1005633.s004.xlsx-Table_S2-Unnamed_67
Caption: different, e.g., there were 1553 sDNB genes for adult s7, 696 for adult s5 (**S2 Table**)  sDNB and early-warning signals based on single sample.(XLSX)  Click here for additional data file
Genes (9): IFI35, IGF2BP3, MAP2K6, UQCRQ, CALD1, RPS21, ETV7, DCLRE1C, WASHC4

Column: pcbi.1005633.s004.xlsx-Table_S2-Unnamed_68
Caption: different, e.g., there were 1553 sDNB genes for adult s7, 696 for adult s5 (**S2 Table**)  sDNB and early-warning signals based on single sample.(XLSX)  Click here for additional data file
Genes (9): MT2A, TOR1AIP1, TSC22D2, CEACAM1, LPAR6, CPE, BCL2L14, OASL, RDX

Column: pcbi.1005633.s004.xlsx-Table_S2-Unnamed_69
Caption: different, e.g., there were 1553 sDNB genes for adult s7, 696 for adult s5 (**S2 Table**)  sDNB and early-warning signals based on single sample.(XLSX)  Click here for additional data file
Genes (9): CREG1, CNIH4, LAMP3, OSMR, STK16, MRPS18C, IDO1, PSTPIP2, MAP2K6

Column: pcbi.1005633.s004.xlsx-Table_S2-Unnamed_70
Caption: different, e.g., there were 1553 sDNB genes for adult s7, 696 for adult s5 (**S2 Table**)  sDNB and early-warning signals based on single sample.(XLSX)  Click here for additional data file
Genes (8): PML, CHD1, TRIM14, NOD2, FANCA, DENND1A, TNFSF11, COL1A2

Column: pcbi.1005633.s004.xlsx-Table_S2-Unnamed_71
Caption: different, e.g., there were 1553 sDNB genes for adult s7, 696 for adult s5 (**S2 Table**)  sDNB and early-warning signals based on single sample.(XLSX)  Click here for additional data file
Genes (9): CISH, WASHC4, TNFSF10, LAP3, SCO2, SLIRP, ATP5F1C, PGK1, MTHFD2

Column: pcbi.1005633.s004.xlsx-Table_S2-Unnamed_72
Caption: different, e.g., there were 1553 sDNB genes for adult s7, 696 for adult s5 (**S2 Table**)  sDNB and early-warning signals based on single sample.(XLSX)  Click here for additional data file
Genes (9): OLR1, APOL1, TOP1, NDUFA6, HLA-DRA, FAP, SRGAP2, HEPH, ACP2

Column: pcbi.1005633.s004.xlsx-Table_S2-Unnamed_73
Caption: different, e.g., there were 1553 sDNB genes for adult s7, 696 for adult s5 (**S2 Table**)  sDNB and early-warning signals based on single sample.(XLSX)  Click here for additional data file
Genes (9): CEP55, SMCO4, TRIM38, IRF1, TPRKB, AFP, STIMATE, GADD45B, RASGRP3

Column: pcbi.1005633.s004.xlsx-Table_S2-Unnamed_74
Caption: different, e.g., there were 1553 sDNB genes for adult s7, 696 for adult s5 (**S2 Table**)  sDNB and early-warning signals based on single sample.(XLSX)  Click here for additional data file
Genes (9): UBE2L6, CPB2, SAMHD1, CRIPT, MAPK8, NUDT3, C2, CDS1, BRCA2

Column: pcbi.1005633.s004.xlsx-Table_S2-Unnamed_75
Caption: different, e.g., there were 1553 sDNB genes for adult s7, 696 for adult s5 (**S2 Table**)  sDNB and early-warning signals based on single sample.(XLSX)  Click here for additional data file
Genes (9): STX11, IFI16, CCRL2, WASHC4, CNN3, ATP5F1E, DESI2, CCL2, CCL8

Column: pcbi.1005633.s004.xlsx-Table_S2-Unnamed_76
Caption: different, e.g., there were 1553 sDNB genes for adult s7, 696 for adult s5 (**S2 Table**)  sDNB and early-warning signals based on single sample.(XLSX)  Click here for additional data file
Genes (9): APOA2, EXOSC9, SLC47A1, DHODH, SCNM1, LAP3, RTP4, CLIC1, RABEP1

Column: pcbi.1005633.s004.xlsx-Table_S2-Unnamed_77
Caption: different, e.g., there were 1553 sDNB genes for adult s7, 696 for adult s5 (**S2 Table**)  sDNB and early-warning signals based on single sample.(XLSX)  Click here for additional data file
Genes (9): TYRP1, LTBR, IFIT2, BLVRA, PPP6R3, ZBP1, TRIM5, CNDP2, CHMP5

Column: pcbi.1005633.s004.xlsx-Table_S2-Unnamed_78
Caption: different, e.g., there were 1553 sDNB genes for adult s7, 696 for adult s5 (**S2 Table**)  sDNB and early-warning signals based on single sample.(XLSX)  Click here for additional data file
Genes (9): NDUFV2, SIGLEC1, ATP6V1G1, ACSM3, PML, MX2, BATF3, SAP30, PLEKHB2

Column: pcbi.1005633.s004.xlsx-Table_S2-Unnamed_79
Caption: different, e.g., there were 1553 sDNB genes for adult s7, 696 for adult s5 (**S2 Table**)  sDNB and early-warning signals based on single sample.(XLSX)  Click here for additional data file
Genes (9): TMEM165, LYRM2, SGK3, MRPL44, DENND1A, C1QB, PSPH, TAF9B, RBFA

Column: pcbi.1005633.s004.xlsx-Table_S2-Unnamed_80
Caption: different, e.g., there were 1553 sDNB genes for adult s7, 696 for adult s5 (**S2 Table**)  sDNB and early-warning signals based on single sample.(XLSX)  Click here for additional data file
Genes (9): VAMP3, UBFD1, SGCB, KPTN, AHSG, BMPR2, CCRL2, KDELR2, STK3

Column: pcbi.1005633.s004.xlsx-Table_S2-Unnamed_81
Caption: different, e.g., there were 1553 sDNB genes for adult s7, 696 for adult s5 (**S2 Table**)  sDNB and early-warning signals based on single sample.(XLSX)  Click here for additional data file
Genes (9): MICB, DBF4B, PARP11, SGK3, IFIT2, SPTLC2, GBP1, MMP2, PLAC8

Column: pcbi.1005633.s004.xlsx-Table_S2-Unnamed_82
Caption: different, e.g., there were 1553 sDNB genes for adult s7, 696 for adult s5 (**S2 Table**)  sDNB and early-warning signals based on single sample.(XLSX)  Click here for additional data file
Genes (9): CADM4, ATP5F1C, SAT1, SLC6A12, TOM1L1, TRAFD1, ABTB2, DRAP1, CEACAM1

Column: pcbi.1005633.s004.xlsx-Table_S2-Unnamed_83
Caption: different, e.g., there were 1553 sDNB genes for adult s7, 696 for adult s5 (**S2 Table**)  sDNB and early-warning signals based on single sample.(XLSX)  Click here for additional data file
Genes (9): TMX4, STAT1, CCNJ, CMC2, POLR2K, GADD45B, UQCR11, TNFSF12, CNP

Column: pcbi.1005633.s004.xlsx-Table_S2-Unnamed_84
Caption: different, e.g., there were 1553 sDNB genes for adult s7, 696 for adult s5 (**S2 Table**)  sDNB and early-warning signals based on single sample.(XLSX)  Click here for additional data file
Genes (9): LAMP3, MMRN1, C3AR1, RGS1, LAP3, CCDC88A, RDX, TFEC, OBSL1

Column: pcbi.1005633.s004.xlsx-Table_S2-Unnamed_85
Caption: different, e.g., there were 1553 sDNB genes for adult s7, 696 for adult s5 (**S2 Table**)  sDNB and early-warning signals based on single sample.(XLSX)  Click here for additional data file
Genes (7): MID1, DNAJC28, IFIT2, TRIM38, MR1, VRK2, MILR1

Column: pcbi.1005633.s004.xlsx-Table_S2-Unnamed_86
Caption: different, e.g., there were 1553 sDNB genes for adult s7, 696 for adult s5 (**S2 Table**)  sDNB and early-warning signals based on single sample.(XLSX)  Click here for additional data file
Genes (9): VRK2, S100A7, IGF2BP3, MRPL42, PGAP1, SRP14, TCN2, STAG2, DCAF10
